Paper: PMC11347392
Source: Rummagene, which extracts columns of genes from supplementary tables. Genes are given as human symbols even where the study used another organism, and not in the table's order.

Column: CTM2-14-e70009-s001.docx-1-P1
Genes (50): ALG3, APOC1, APOE, C1QB, C1QC, CCND1, CCND2, CCT6A, CD14, CD74, CDK6, CHIT1, CHLSN, CIB1, CLDN1, COX8A, CTSC, CTSE, CTSZ, CYRIB, DAB2IP, DCN, EFHD2, FTL, GPNMB, GPX2, IFI30, LAPTM5, LMNB2, LYZ, MMP1, MMP13, MT2A, MYC, NME2, NPW, NRARP, PHLDA2, PPA1, PSAP, PSMB9, PSME1, SAT1, SLC6A15, SMARCA4, SMC4, TIMM10, TRUB1, TXNDC17, UBE2C

Column: CTM2-14-e70009-s001.docx-1-P2
Genes (48): A2M, APOC1, APOE, B2M, C1R, C1S, CD14, COL1A1, COL1A2, COL3A1, COL6A2, COL6A3, CTSB, CTSC, CTSL, CTSZ, CXCL5, CXCR4, DCN, DMBT1, EGR1, FN1, GPNMB, GPX3, HBA2, HMOX1, IFI30, IGFBP7, IKZF1, IL7R, ISG15, JCHAIN, LGALS1, LUM, LYZ, MMP2, MT2A, PTGDS, RGCC, RGS1, SERPINE1, SFTPA1, SFTPC, SFTPD, SPARC, SRGN, TGM2, VIM

Column: CTM2-14-e70009-s001.docx-1-P3
Genes (45): AIF1, ANXA4, B2M, CCL22, CD2, CD4, CD53, CTSB, CTSE, CTSL, CTSS, CTSZ, CXCR4, CYP27A1, FCER1G, GCNT3, GPX2, GRN, HCLS1, IER3, IFI30, IFI6, IKZF1, IL32, IL4I1, IL7R, ISG15, JCHAIN, LCP1, LYZ, MS4A6A, MS4A7, S100A6, SAMHD1, SCGB3A2, SOX9, SPINK1, SRGN, TESC, THBS2, TM4SF4, TMEM176B, TOB1, TSPAN8, TYROBP

Column: CTM2-14-e70009-s001.docx-1-P4
Genes (41): AIF1, B2M, C1QA, C1QB, C1QC, CAPG, CCL19, CCL20, CCL22, CD2, CD4, CD53, CORO1A, CTSB, CTSZ, CXCR4, CYBB, FCGBP, FTL, GPNMB, HCLS1, IKZF1, IL32, IL7R, JCHAIN, LCP1, LSP1, LTB, MS4A6A, MS4A7, NCOR2, PSAP, S100A6, SAMHD1, SFTPD, SPI1, SPP1, SRGN, TIMP1, TMEM176B, TYROBP

Column: CTM2-14-e70009-s001.docx-1-P5
Genes (39): ACTB, AIF1, ARHGDIB, B2M, C1QC, CCL19, CCL20, CCL22, CD2, CD4, CLDN4, COL1A1, COL1A2, COL6A3, CTHRC1, CTSL, CTSS, CTSZ, CXCR4, F13A1, FCGBP, GRN, IL32, IL7R, JCHAIN, LAPTM5, LCP1, LGMN, LITAF, LYZ, MS4A6A, NCOR2, POSTN, S100A6, SFRP2, SFRP4, STAT1, SYNGR2, THBS2

Column: CTM2-14-e70009-s001.docx-1-P6
Genes (45): AIF1, B2M, C1QA, C1QB, C1QC, CCL19, CCL20, CCL22, CD68, CD74, COL1A1, COL1A2, COL3A1, COL6A3, CSF1R, CTHRC1, CTSB, CTSE, CTSZ, CXCL9, CXCR4, CYBB, F13A1, FCER1G, FCGBP, FTL, GPNMB, IFI30, IL4I1, JCHAIN, LAPTM5, LCP1, LSP1, LYZ, MAFB, MMP9, MS4A6A, POSTN, RGS1, SCGB3A2, SFRP2, SFRP4, SRGN, THBS2, TMEM176B

Column: CTM2-14-e70009-s001.docx-2-gene
Genes (47): ABCA3, C16orf89, C1orf116, C3, C4BPA, CD74, CLU, CTSH, CYBRD1, CYP4B1, ELAPOR2, EPHX1, FAM3B, FOLR1, GLB1L3, HABP2, HHIP, LRRK2, MGP, MSLN, MT-ND3, MUC1, NAPSA, PARM1, PGC, PIGR, PPP1R1B, PTPN13, SCGB1A1, SCGB3A1, SCGB3A2, SELENBP1, SERPIND1, SFN, SFTPA1, SFTPB, SFTPC, SLPI, SPINK1, SPP1, STEAP4, TFPI2, TMPRSS2, TPPP3, TXNIP, VWA2, WFDC2

Column: CTM2-14-e70009-s001.docx-2-gene_1
Genes (49): AHNAK2, ANXA1, AREG, AZGP1, CCL20, CCND1, COL17A1, COXFA4L3, CYP24A1, EREG, ERO1A, FAM3C, FHL2, GJA1, GLS, IGFBP2, IGFL2, IL37, ISG15, ITPKA, KRT19, KRT7, MMP7, MT2A, MYEOV, NAMPT, OAS1, OAS3, PLAU, PMAIP1, PYGL, RNF19A, S100A2, SACK1A, SEMA3B, SEMA4B, SLC2A1, SLC6A14, SOX4, SPRR1B, TMPRSS11E, TMSB10, TNFRSF21, TNNT1, TXNRD1, UBE2C, VEGFA, VSIG1, WSB1
